Paper: PMC12128989
Gene lists read by software from the paper's tables and supplementary files (Rummagene). Names were converted to human gene symbols, whatever the organism studied; row order is not kept.

Column: jciinsight-10-189480-s225.pdf-0-Marker
Genes (20): CCR4, CCR5, CCR6, CCR7, CD14, CD19, CD27, CD38, CD4, CD69, CD8A, CXCR3, CXCR5, FAS, ICOS, IL7R, ITGAE, KLRB1, PTGDR2, TBX21

Column: jciinsight-10-189480-s225.pdf-17-Marker
Genes (15): CCR5, CD14, CD19, CD4, CD69, CD8A, CXCR3, IL13, IL17A, IL2, IL22, IL4, IL5, ITGAE, KLRB1

Column: jciinsight-10-189480-s225.pdf-20-Unnamed_3; jciinsight-10-189480-s225.pdf-20-Unnamed_6
Genes (5): CCR5, CCR7, CD38, CD8A, TBX21
